Gene lists read by software from the paper's tables and supplementary files (Rummagene). Names were converted to human gene symbols, whatever the organism studied; row order is not kept.

Genes (6): BCL2 CCL2 IL6 RGS6 SCGB1A1 SFTPC
Column: 11658_2023_Article_488.nxml--Genes
Caption: Total RNA was extracted by TRIzol (Invitrogen, USA) according to the manufacturer’s instructions, and **1**  Primers used in this studyβ-actinRGS6IL-1βIL-6SFTPCSCGB1A1TNF-αiNOSMCP-1Bcl-2

Paper: PMC10709870
